Paper: PMC11133576
Source: Rummagene, which extracts columns of genes from supplementary tables. Genes are given as human symbols even where the study used another organism, and not in the table's order.

Column: fimmu-15-1407649.nxml-Table_1-Target
Genes (5): TLR3, TLR4, TLR7, TLR8, TLR9
